Gene lists read by software from the paper's tables and supplementary files (Rummagene). Names were converted to human gene symbols, whatever the organism studied; row order is not kept.

Genes (17): CDHR1, FTSJ3, STAT3, DLG1, CTSL, CEP83, AKT1, GNAI1, COL9A1, SEC22B, PLCXD1, LMBRD1, BRINP1, PLEKHA7, VIPR1, TRAF6, GLI4
Column: 41598_2021_Article_84652.nxml--Genes
Caption: genomic loci with significantly high Fst values (PFst top 5% vs. 10-kb regions < **2**)  Genes located in selective loci shared by two pairwise groups (GG/DL and SH/DL)PLEKHA7GLI4CDHR1VIPR1FTSJ3TRAF6SEC22BCOL9A1LMBRD1AKT1PSME4BBRINP1STAT3RERG1ARHGAP21bCTSLGNAI1PLCXD1GSG11DLG1CEP83

Paper: PMC7930030
